Paper: PMC5871718
Source: Rummagene, which extracts columns of genes from supplementary tables. Genes are given as human symbols even where the study used another organism, and not in the table's order.

Column: mmc4.xlsx-Table_S4-Table_S4_Picard_list_2015_download_and_match_to_protein_names_in_current_publication_Related_to_Figure_5_and_Figure_S5
Caption: of proteins known to interact with HSP90, the Picard list (Echeverria and Picard, 2014) (**Table S4**)  Table S4. Picard List, 2015 Download, and Match to Protein Names in Current Publication, Related to Figures 5, 6, and 7
Genes (437): RAC1 STK38L ALK WSB2 HERC4 SKP2 CUL1 CAMK2B MUC1 CILK1 SP1 JAK1 WT1 PAFAH1B1 BTK MAST2 FBXL12 TYRO3 ASB4 BMS1 THAP4 TNK1 FBXL3 TSSK1B TLR7 LGALS3BP FBXO40 LATS2 CDK18 STYK1 FBXW5 FBXO24 S100A1 MARCHF9 CUL2 ASB6 TRIM10 MAPK7 BMPR1A LNX1 DEDD NUP62 FASTK EPHA1 WEE1 POGK REV1 NHLRC1 MAP3K12 PCGF1 DCLK2 FBXW2 AREL1 LRSAM1 CSF1R XPO1 ENC1 GRK7 KCNQ4 RHOBTB2 GAN FBXL15 FBXO3 HP1BP3 AR CHEK1 MAP4K4 FBXL8 WNK4 FOXM1 WDR36 ALPK1 MUSK MYLK3 MAPK4 TADA2A LCK PRAG1 RUNX1T1 NTRK2 ZNF215 RPS6KB1 PRDM1 GRK4 CDK15 RPS6KA3 TLR9 EPHA4 FGFR3 MERTK MAP3K15 DAPK3 PRPF19 PRKCZ PIDD1 RGS7 RFWD3 ERBB4 LRRK2 RPS6KA6 FBXO4 PCGF6 CAMK1G SREBF1 MAP3K6 DAPK2 RGS9 DTX4 TNFAIP3 FOXP2 HAP1 MAP3K9 TEAD2 IP6K2 TRIM37 TRIM2 FLT4 MAFG FBXO25 MMP9 ZBTB49 RNF111 MAP4K1 MYLK4 SRPK1 KLHL29 SIM2 AKT2 PRKG2 IRF2 RIGI MAPK8 SOCS6 FBXO34 TRIM32 PDK1 SMYD2 KBTBD4 TFDP3 RGS11 HSPD1 MIF ACVR2B BRMS1 PRKDC KLHL38 ZNF74 TRIM36 ZC3H7B FBXL14 KLHL15 TIE1 MAK BRAT1 CCDC117 NTRK1 RNF19B RPS6KA2 KLHL22 PFAS PASK AMHR2 PREB KSR1 MAP4K2 ASB17 BCL2 RAG1 TRIM7 KCNA6 MAP3K3 GRK6 PCNA HMGA1 NFRKB TSSK4 KCNA5 RCBTB1 CARM1 PLK1 NOX1 ZBTB17 FRK DDR1 CUL3 SPSB3 PRMT5 MATK VPS41 SPSB1 KLHL1 NFIC NSL1 SGK2 MMP2 STK32B ZBED4 TSSK3 TAOK3 NEK9 PTK2B CAMKK2 PIWIL2 FLT3 PRKCA FBXL13 TSSK6 ZAP70 TP73 TOMM40 PSKH2 NR1H3 DMPK DDR2 WASL FBH1 FBXO27 KLHL32 FBXO10 PRKAA2 LOXL2 RPS6KC1 NOX5 LIMK1 KLHL13 PDGFRB KAT5 NR1I2 PIM3 SGK3 FBXO28 TP53RK HDAC1 VPS18 INSRR POLR2A FLT1 MAP3K5 GTF2IRD2 WASF3 ATF3 RAD51 EPHB1 FBXL18 KLHL26 POU5F1 RNF10 MDM4 GSK3A KLHL34 PRKCI ARMC5 PTK6 RAD52 TSSK2 PRKD2 PIM2 TAB2 LATS1 TRIM49 DNMT1 ZBTB20 RET TRIM73 TBX22 IRAK3 TARDBP PLN MAP3K1 CUL4B ASB2 SH2D3C AXL SF3B3 STK32C SMYD3 CAMKK1 HIPK4 HCK ULK1 MAPK6 FGFR4 BIRC2 OGT NOX3 DYRK4 KBTBD7 MAX CAMK2G ROR2 DYRK1B NPR2 CEBPE MMP3 TRIM74 ASB3 PRKCB ANKMY2 FOXD4L6 PRKCQ KLHL10 ITK FBXL2 TRIM17 GZMM TRIM41 PKN1 TCF25 PRKACB PPIP5K1 ACVR1C TGFBR1 HAX1 HECTD3 DYRK2 AURKC LYN RPS6KA1 FBXO17 ITPR1 SCARF1 XRCC1 BLK STK38 RAB40A KLHL6 CAMK2D LIMK2 BRCA1 KCNG1 TAB3 G2E3 SMYD1 MAP3K11 FBXO38 TRIM56 DET1 PCGF3 TNNI3K PSKH1 MAPK15 MOK NELFE KLHL36 ISX EPHB6 FBXO9 TESK1 MAP2K5 MINK1 RPS6KA5 NEK11 PTK2 CYBB ACVR1B RHOBTB1 PRKX SLC12A3 NR3C2 TBK1 SENP3 RPS6KL1 CAMK4 CLK3 PTPN11 PRKD1 DMRTA1 DSN1 FYN LARP4B CXXC1 CDK3 FGFR1 KSR2 PRKN NUAK2 SLFN11 KCTD8 KDR PAK6 ANAPC2 FBXW11 KLHL23 IRAK2 DLX6 GRK2 RGS6 CAMK2A KCNS3 FBXW7 TESK2 TYK2 BMX CSNK1A1 BTRC MDM2 CLK2 VDR CAMKV KLHL14 AICDA SETDB1 CUL4A DNAAF9 PGK1 MAP3K2 MYLK2 PRKCH IRF3 PRKCG CDK14 BBX PKN2 PDIK1L BIN2 RCBTB2 STK11 KLHL25 NTRK3 BRCA2 HDAC6 MAP2K7 TP53 SH3RF2 FBXO6 USP1 CDK11B SRPK3 HERC6 NEK8 WWP1 TNK2 IRS2 RNF40 ERBB3 MKX TRIM8

Column: mmc4.xlsx-Table_S4-Unnamed_2
Genes (686): TAB2 MAP4K4 KLHL22 NOX5 VDR GSK3B ZNF215 BMX TP73 VPS18 FBXO27 CHORDC1 NOS3 TSSK2 LRSAM1 KDM3A RCBTB2 AICDA MUC1 RAG1 PIM1 MSR1 FBXL2 TNK1 OGT TAB3 POU5F1 TRIM2 FKBPL H3-3A TRIM49 POLR2A SMYD2 EPHA4 FKBP5 FGFR3 RFWD3 MINK1 SGK3 MYLK3 CUL4B PGK1 TSSK4 FLT4 TOMM70 RPS3 BRAT1 KLHL38 DYRK1B TESK2 HDAC6 CAMK2G RGS7 HSPA2 EPHA1 ACVRL1 TGFBR2 DET1 IRAK2 KCNA5 CSNK2A1 FBXO9 PRKG2 FOXM1 PIDD1 PAK6 FGFR4 KCNH2 TNK2 CAMKK2 TBX22 DTX4 STAT2 MMP2 ZAP70 COG8 STK38 RNF19B STAT5B SH3RF2 AHR MAPK13 LATS1 MAPK8 TRIM7 DNAAF4 TRIM73 COG7 ACVR2B HCK NASP COG6 NFAT5 AGO1 COG1 RPS6KA2 SNCA ABL1 RYK TRIM56 NPY IRF3 PNCK XPO1 FBXO28 MAX MAP3K2 APOB MOS EPHB6 RAD51 CDK4 MAPK11 DNAJC7 KSR1 RPS6KA3 CDK3 CILK1 BCL2L1 LAMP2 AURKB DSN1 VCP TLR4 KLHL25 ATP5F1C LGALS3BP FPGT NUDC CUL4A ANXA2 FBXW11 PRKCA NPR3 PSKH2 GBA1 ROR2 DYRK4 MARCHF9 COG5 UCHL1 CAMK4 BECN1 F2R ADRA2C H1-5 GZMM KCNG1 MAP3K11 FBXL12 FBXO6 AXIN1 HSPB1 MAFG EPHA2 WEE1 TARDBP TOMM34 HDAC1 MAP3K6 GABARAP STIP1 DEDD TSSK3 PRM1 COG2 VIM PKN1 CALM1 FBXW5 ITPR3 TNNI3K H1-0 BIRC2 H1-3 PTK6 SIRT2 NSL1 DMRTA1 GRK6 SREBF1 RPS6 PRKAG1 PPID TRIM17 AGO4 PSKH1 ASB17 PFAS P2RX7 PCGF1 MDM2 EPAS1 ZC3H7B MMP3 AREL1 BBX ULK1 SCARF1 WSB2 BTK RPS6KL1 PARK7 PRKCH MAP2K1 TYK2 MAST2 NFRKB STK38L CCDC117 MAP2K4 GABARAPL2 PLN CUL1 FER PDGFRB CXXC1 PRKN SGTA RPS6KA1 ETV7 FYN WWP1 FBXL8 THAP4 TRAF3IP2 AIP FASTK TRIM8 TOMM40 PRMT5 GABARAPL1 RIPK3 ASB4 PLIN3 REV1 CLK2 EEF2K STK32C GTF2IRD2B SIM1 LRRK2 LCK CAMKV TBK1 TPMT TYRO3 IRS2 NUAK2 NFIC TLR9 PLIN4 ATP2A2 CDC25A ZBED4 NPR2 PCGF6 BLM ARMC5 GRK7 CUL3 PRKAA2 USP1 AXL COG3 KCNA6 WT1 HSPA1A MAP3K3 NTRK2 STAT5A LY96 DYRK2 TAOK3 CLCN2 PTCH1 DAPK2 TRIM10 RAF1 ALPK1 MYLK4 NOX1 EIF2AK2 MAP3K14 FBXO40 KCNS3 PRKAG3 MAP2K7 DAPK1 CFTR NOS1 PCGF3 TLR7 PCNA IRF2 MAP3K8 SLC12A2 MAP3K7 BTRC PRLHR CDK11B BRCA2 HERC4 SENP3 STYK1 LIMK1 MAP4K2 NOX3 HMGA1 SLC6A4 ERBB4 ASB3 BID KLHL1 XRCC1 BRMS1 PRKCD PRKX YES1 LIMK2 PRKCB PIM2 PPIP5K1 HACD3 TBXAS1 PRKCZ INSR SP1 FBXO17 CNN1 NTRK1 WASF3 KCNQ4 RPS6KB1 MAP3K15 HAP1 NUP62 ERN1 PPARD PPARG RHOBTB1 GAN PPP5C GRK2 KIT CAPN1 CDK14 RAB40A EPHB1 PREB GPR31 FKBP6 KAT5 IRAK1 EGFR TP53 TNFAIP3 TRIM36 ITGB1BP2 RET CDK6 HIF3A FLT3 FGR KLHL13 BLK ZNF74 CNR2 PDIK1L EIF2AK3 BMPR1A NPR1 MAPK14 KDR PLK1 PI4K2B RAC1 INSRR MUSK MAP2K6 PRKCE NBN SLFN11 FBXO34 FBH1 HP1BP3 DDR1 RPAP3 IRAK3 TPI1 GTF2IRD2 H1-1 PRDM1 GUCY2D ZBTB20 UNC45A PDXP MYLK2 S100A1 ESR2 NANOG SPSB3 ASB6 ERBB3 H1-2 PTK2B ACVR1B STK11 CLK3 FOXP2 CAMK2B ANKMY2 MAPK6 PPP1CC RUNX1T1 PIH1D1 RAD52 TFDP3 WNK4 NR3C2 PKN3 GUCY2F UNC45B KLHL10 RALBP1 TRIM37 CYP2E1 ASB2 IVNS1ABP PIWIL2 MAPK9 CDC37 FBXO24 KSR2 TTI1 SH2D3C LARP4B COG4 MAPK7 SF3B3 LOXL2 KLHL26 AMHR2 BIRC5 SKP2 MDM4 NHLRC1 TEP1 CSF1R ENTPD4 MKX NELFE KBTBD4 STAT3 ZBTB49 FBXL13 KCTD8 TTC4 FRK PPIF KPNA5 FGFR1 ERBB2 CSNK1A1 CNN3 PRKD3 KDM4B MLLT3 PIWIL4 PHOSPHO2 ENC1 FBXW7 EIF2AK1 ESR1 CAMKK1 NEK11 FBXO4 BRCA1 RNF10 PRKCG CDK2 FBXL18 RAD50 MMP9 DDR2 NUDCD2 CCNB1 TRIM32 PRKCI MAPK12 AKT3 RCBTB1 ANAPC2 GRK4 GSK3A ALK BCL2 MAP2K5 PLIN5 CAMK1G HTT CDK5R1 KLHL6 CDK15 G2E3 IKBKG RIGI FKBP4 AGO2 FBXO3 SIM2 PAFAH1B1 CYBB CAMK2D RPS6KA6 CDK18 SUGT1 RIPK1 KPNB1 AR RGS11 SGK2 TTC1 IKBKB ADORA2A HERC6 SRPK3 TADA2A CUL2 BIN2 FBXO38 PRKACB IKBKE RPS6KC1 TSSK6 SPSB1 TGFBR1 KCNJ11 PRPF19 DCLK2 MERTK ILK PIWIL1 TEAD2 CNN2 DAPK3 GUCY2C FBXL15 MAK TTN NR1I3 PIM3 AIPL1 PTGIS ITK TIE1 HSPD1 H2AC7 PDK1 POGK PINK1 RAPSN PTK2 MAPK15 MAPK4 TESK1 FKBP8 FBXO25 PDGFRA RNF111 STK32B NDRG1 RGS9 ATF3 BMS1 CEBPE KLHL23 CDK9 CDC37L1 DLX6 PKN2 MIF PLAT NR3C1 NR2F6 VPS41 LNX1 NEK9 RNF40 IP6K2 FBXW2 IGF1R JAK1 MST1R H4C1 TRIM41 LYN FBXO10 EP300 LATS2 HSPA8 NEK8 BRAF DMPK TH SMYD1 PPP3R2 TCF25 SOCS6 CARM1 SGK1 AURKC SLC12A3 KLHL36 MAPK10 NTRK3 STUB1 PRKD1 RAB11B HECTD3 SMYD3 SRC MRE11 HAX1 CRNKL1 MAP3K12 LGMN IPO4 FES KBTBD7 PASK KLHL15 PRKAG2 EIF2AK4 AKR1B10 PRKD2 HIF1A DNMT1 AKT2 PRKAA1 LRP1 MAP2K2 PGR MAPT PRKCQ PIWIL3 HIPK4 AKT1 CTNNB1 CHUK KLHL14 KLHL34 PLIN1 FLT1 TP53RK CHEK1 CDK19 RPS6KA5 MATK GSTA3 NR1I2 FBXL14 MAP3K5 NR1H3 ISX FN1 ACVR1C MAP3K1 CAMK2A PLIN2 HSF1 FBXL3 MAP3K9 ZBTB17 MAP2K3 SRPK1 BCL6 KLHL32 PPARA PRKDC MAP4K1 SETDB1 CDC25C KLHL29 APAF1 RGS6

Column: mmc3.xlsx-HSP90_dependence-Unnamed_1
Caption: See also **Tables S3**  Table S3. Protein List and HSP90 Dependence, Related to Figures 5, 6, and 7
Genes (1686): ADCY9 TRABD PHB2 UNC119 CENPH CORO1A ARAF INTS11 FBXO11 KDM5C MAP3K5 KLHL26 LRRC59 BIRC6 WDR36 FGR ZMYM4 HSPA5 RABGGTA CUL2 EPHA7 MRPS9 VPS36 DOCK6 HLTF MYO6 KDM5B RRP12 SNRNP200 WDR1 SAMHD1 TTLL12 CELSR2 CDK7 CCDC137 MYO1C RRM1 ITPRIP ITGB4 APIP TFAP2C MMADHC FPGS AARSD1 ERCC3 RPS7 CARMIL2 ALDH1A3 SNX14 PHKA1 MST1R ACVR2A ACY1 RPL4 PTEN VRK2 THADA GYS1 STK16 ID1 TYMS SURF2 PLCB2 UEVLD IFT122 BRPF1 APPBP2 CHEK1 NUP85 RPP40 CAMK1D TBC1D2B SIT1 THNSL1 TNFRSF1A TSEN2 SBNO1 GRN HERC4 RRAGC DNMT1 WIPI2 DYNC1I2 TXLNA ACVR1 RPL27A DNAJC2 GCSH PI4KB FBXL18 TXNDC17 RPS2 EHD4 PARP14 DIMT1 RNH1 BMS1 GDI2 IGF1R ZNRF1 ALKBH1 SLC27A3 DNAJB6 NPM1 ADSL KLHDC4 TRIM37 RPS8 RPS19 ORC6 CDK10 LRRC8A ATP6V1A DDX46 MYO1D CEP170 ZDHHC3 SDHB RMDN3 RPTOR NSUN6 TRAPPC9 AFG2B WDR18 GZMM PTK2B RTL8C WARS1 BMPR2 ZAP70 ARL2 QTRT1 PRKACA NR2F2 SUCLG2 PGR ABL1 XPO6 NUP133 CORO7 CBX6 NR3C1 TIMM8B MKNK2 DPH1 EPHA4 ERBB2 VPS33A GK NOP14 AHR CEBPZ FAM111A CDK6 FRK ASAH1 RNASET2 NCKAP1L MAP2K2 CLPB MYC EIF3E IMPDH1 SREK1 MRFAP1 ATP5MG ADARB1 NEK3 EIPR1 TNK1 PAICS TTC17 PSD4 SYTL4 ACOT2 WDHD1 AP3B1 NEMF RPL31 CTPS2 SMC5 MYO9B EEF1A1 POMT1 ERCC4 PREB RPL26 FTO PRMT1 KDM4B IFIT5 CDT1 TREX1 SLC12A2 HELZ2 RPS3 TRIM22 MAPK3 VWA5A RPS24 SACK1H ITGA2 EPHB6 NUP153 INSR JPT1 DENND6A WASHC4 PKN2 EPHX2 PIKFYVE RAF1 CAPN2 TRIM56 TRIM21 DNAJC9 PRKDC TP53RK PFKM ANAPC7 PREX1 KIF15 SFXN3 GRTP1 FNTB MARCKSL1 METTL3 LIMK2 RUNDC1 FECH ATG13 PIK3CD NOL11 TARBP1 DGCR8 TPM3 KDM3A NADSYN1 DVL2 IQGAP3 POLR3A RPAP1 MAGED2 DDR1 CNOT6L RPL21 CYFIP2 ZWILCH TTF2 SNX9 CLIC1 NMRAL1 FABP5 MYO1E CRIP2 STRN WDR19 ESPL1 PPWD1 SEMA3C DDX43 BRCC3 NT5C2 CDC16 FCHSD2 MAGED1 MED12 TXNRD2 KPNA2 WDR81 SCAP PAG1 RPS6KA4 RFC4 ZNF217 HEATR6 MAP2K5 PBXIP1 CDC23 TPT1 MTREX INTS10 RPL35 CDH3 AKAP9 PLCD1 PLD1 RPL9 SIK2 MYO7B ZNF451 FUCA1 SYK ZFAND1 RALGAPB RPS20 SLC16A7 SRCAP TTC21B AQR PIK3C2A XAB2 H2AC7 ABCE1 SETMAR TDP2 NOTCH3 FASN STK11 GTF2H4 MAP3K11 HDAC10 MAP2K6 STRADA SLC35B2 CERCAM TRIP13 LMO4 RAD54L2 PANK4 SLC25A13 APC FASTKD5 IKBKE PLCB4 CNOT6 POLE2 CAPG HAT1 UPF1 STK17B SACS PNPLA6 TTC27 GBE1 WEE1 MAPK7 DYRK2 NIBAN2 FAM120A SLC39A10 RPS3A PRMT7 FEN1 BLK SCD TUBGCP3 DENR TRAPPC12 ATAD2 RPL7A FADS2 LIG4 VRK3 VARS1 SHQ1 KHDC4 DCAF1 CNOT10 PCIF1 GRK6 EIF2AK1 THBS1 TTC7A MPI AGO2 POLR1E UQCRB LRRC8E TONSL HERC2 MYD88 EML4 EIF2B4 PHIP DOCK5 URB1 RRS1 RB1CC1 CEP97 MAP4K1 STK24 TRIM16 PTPN9 RNF149 FRMD6 CDC45 TRIM26 INPP4B ROCK1 VPS13B AFF3 KLHDC2 RASGRP2 SLC38A1 MYO5A CHUK NBEAL2 ARHGEF10L MCFD2 PAIP1 ZFYVE16 HIPK1 DTL COMMD9 MARF1 ZER1 UBA7 CDK17 INO80 POLR2H MACC1 RBSN PRKCA PCTP DENND4B CORO1C SCCPDH ULK1 LRRC57 ALYREF CLSPN DDB1 TMPO ZYG11B SLC38A2 IPMK ALDH18A1 RPL11 EIF2AK3 NUP37 NUDT14 TMEM59 OCIAD2 CCDC86 RBM6 MYO1G CYP1B1 SMCHD1 HECTD1 FERMT3 AHNAK ACACA STK11IP GTF3C4 ACTR10 RPS13 POLR2A TRIM4 LRRC40 PTPRE TTI1 RMI1 MAP3K7 RPL13A C2CD5 PRKD3 POLR2C NISCH FAT1 FAU GSK3B POP1 TEAD3 GEMIN4 CUL1 FGFR4 GNA14 CUTC PPAT MON1B AKAP1 MDN1 TBC1D24 PIK3R4 TUBB STXBP2 PPP1R7 HSP90AB1 FRYL ANKRD52 MLX CEP78 PLCL2 TMEM132A ZWINT CRIP1 GOT1 PEDS1-UBE2V1 WASHC5 REV3L TMED4 UTP20 GGCX SENP3 SETD3 APEH POLR1A BTAF1 UTP15 HDAC6 YTHDC2 UBL5 AHCTF1 OSGEPL1 PRPF8 ARHGAP12 AMPD2 LSP1 FANCG JAK1 PLD3 CAPZA2 DSCC1 PHF8 RPL10A NHP2 TSC2 PIM3 ARMC9 PDCD2L CCNK MVD TRAF7 CELSR1 DCP2 YWHAZ ACP1 DHX15 PTPN2 PEX1 PLEKHF2 PGP FANCA FMNL1 GART DIP2C LPIN3 ANAPC2 MYO1B HACL1 WRN ABR ZC3H14 XRCC6 MGA RPLP2 SELENON POLA1 TOE1 RNF213 WDR44 RIF1 ALDH16A1 GATA3 ACTB VPS13C HEATR5B SMAD3 PRMT5 TUBGCP6 FANCB GTF2IRD1 ZC3HC1 LSS GMPPA RPS21 DDX60 RPS4X TGFBRAP1 MROH1 TNK2 TRIM32 UBASH3B MLPH ZMYM3 RPL36 PSME4 KIFBP NIT2 FKBP5 DENND1C CES1 PKMYT1 CCND1 VPS13A SEPTIN10 RGS3 SPDEF RAD50 INTS7 CAPNS1 NCAPG ARFGEF3 ACP3 MERTK RPS12 TELO2 TBKBP1 SEMA3B POMK HK2 HIPK3 ATP6AP1 PRKCZ LIMS1 TEX10 EXOSC8 DENND4C INF2 NCAPD3 DOP1B FADD RPS6 TRMT6 YES1 DKC1 MARCKS GMFB WDR41 AARS1 EPHA1 PHYKPL LRBA SPAG9 ITPR3 STK39 MPG EIF1AX CUL7 TXNDC15 PPP3CC WDR43 MRM1 PTPRC PIK3C2B SMC6 VPS13D PLD2 RPL6 MAP3K20 TRPM7 NCAPH2 POLR1C FBH1 RPS15A ASAP2 IRF4 DDX20 STK35 NRBP1 SEC16A TAOK2 SNX17 MOCS3 LYPLAL1 MARK4 EPHA2 SLC25A22 PYGB BLMH DCTPP1 PXK AP2A1 NEK2 PM20D2 COASY S100A8 SRC CDK4 WDR3 SNUPN CLK3 CYTH1 TMEM201 TAOK3 TUBGCP5 RPL35A RPL18 DOCK2 UBE2T CSNK1A1 EPHB4 HASPIN TDRD7 CDAN1 WDR4 LRRC1 ZNHIT2 PRKCQ NUCB1 IRAK4 RUVBL2 CD1C SMG1 SEC14L1 LZTS1 NANS ITPR2 HIRA CENPL UBQLN1 DMXL2 DPH5 RPS6KA1 RANGAP1 ASMTL CHEK2 DIDO1 SEC23IP NEK9 DCXR ZCCHC8 PKN1 EIF3M HAUS6 DIS3L2 GKAP1 CDCA2 DYNC2I2 LRRC41 AHCY ARPC5L TEC PTMA OSBPL10 CD4 THOC2 ARRDC1 SEC24A SNX18 MGAT1 SULF2 GTF3C3 DHX9 RPP38 STK17A RANBP2 CLIC3 NUP155 SFXN2 AURKB LAS1L RPS9 EEF1G PRPSAP1 FOCAD FYN BRCA2 RPS27A H1-5 KIF1B DPP9 IGFBP2 RIPK3 RBPJ ELL RRAGA MYL6 ORC2 EDC4 ATG7 IPO5 GCOM1 KBTBD8 SLC39A6 BLM PITPNC1 CYB5R3 ENDOG CAMKK1 FCSK WDR76 TOP2A PMS1 ANXA2 PTK2 ATAD5 ROCK2 CUL4B GSK3A GAR1 HIP1R CD2 RPP30 UBE2R2 SYTL2 SLFN11 MAP2K1 SGSM3 NCOA3 PIK3CA FBXL6 CASP10 PCF11 NOL8 KYNU KIF14 ANKRD50 UBR3 MAP1S BRIP1 BAD UNC93B1 RPS5 GREB1 TRIP4 SYF2 MYH10 NEK7 PPIP5K2 OCRL TBCD S100P PRKCB DENND2D MTCH2 PFKP RPL37A DDX10 RPL28 RPL19 RBM18 RPS16 RCL1 SRM SLC25A11 KPNA3 CENPI SPINT2 PI4KA MAP4K5 ACOT9 SMPD4 AP1G2 ERLIN2 MSH6 AGO3 LIMK1 CCNE2 NAB1 COMMD7 AUH RNF123 MYO5C OSBPL5 CCNQ UTP4 CTSL OSBP ACAD11 MSMO1 PKM SYTL5 CUL4A METTL13 ANKMY2 SLC25A46 NSUN5 EGFR PRIM2 ADA PLEKHH3 PARP2 ILK DDX51 NAT10 CYBA DARS2 RPSA PARVA MADD TMBIM6 CAD CCNT2 EIF3G CUL3 SLC25A5 LRSAM1 SLC27A4 KNTC1 TYSND1 SH3GL1 METTL2B TBXAS1 ABCC3 NDOR1 MAP3K1 IMPDH2 EIF2B2 NAA35 MARK2 BAZ1A NGLY1 CYC1 CTPS1 SMS GAPDH RPL37 MFN2 IAH1 DHX36 DICER1 ELAC2 GATD1 ITGB1 INTS1 NQO1 TRIM25 CDK5 FDFT1 PIK3CG SDF4 TMCO6 DDX21 PHKA2 DHX33 CC2D1A GIMAP7 ALKBH5 ABL2 HPCAL1 ATP6V1B2 ERN1 NARS2 RNPEP PI4K2B EIF4G1 CLP1 HSP90AA1 SERPINB8 ELP2 HAUS1 POLR2B PIAS4 EP400 NAF1 RPS6KB2 EXOSC2 MEN1 PRPS2 ZNFX1 CAB39 SCRN1 SLC25A3 AVL9 RPL13 EBNA1BP2 HCK RIPK2 YRDC ATR PRPS1 APOBEC3G LGMN GEMIN8 CETN3 NOP10 CCDC88B PAK1IP1 SMU1 NUDT16L1 SGK3 BCKDHB HERC1 NME1-NME2 PLEKHM2 DHX37 KEAP1 NEK6 TGFBR2 TRANK1 SLC43A3 NTMT1 RPL23A TMEM50A TUBGCP2 CENPN MAP4K3 ITGAV TBK1 TOP3B PPP3CB MNAT1 HTT WDR91 LYN MED23 SDHA STK38 METTL1 CDKN1A EPHB3 NCK1 COPA MAP4K2 PARP9 RNGTT DHX38 TWF1 TRIM65 ITGA4 GIMAP1 NPTN DDX11 TSC22D3 MLST8 AKT1 PKP1 ASCC3 VPS41 CARM1 WDR54 CABLES2 ARHGEF10 HYCC2 LLGL1 DNAJC11 TRAPPC6B BYSL STK33 ST8SIA4 TBL3 FAM120B HAUS5 C1QBP RPS17 DHX29 RELCH CDK13 RRM2 ADSS2 AK3 RUVBL1 CWF19L1 LRRC8C TYMP FBXO5 PUS7 TRMT5 INTS9 STXBP3 RPL8 SMC4 TAOK1 ANKFY1 NRM MON2 FAAH CPSF1 NOL9 GMPS MPHOSPH8 TRMT1 SAFB2 GCN1 G6PD JUNB INTS6 GNL3 DGKA CPSF2 PGLS RPL29 ZZEF1 BLTP2 DUSP23 LDLR SORT1 MIF RPS27L CHAF1B UBASH3A COL18A1 SGPL1 PTK6 SMC2 PPP2R2A EIF2B3 PYGL PAXIP1 OVOL1 SNRPA1 PPP1R37 LRCH4 FBXL17 P2RY11 USP3 CDC25C OLA1 CCNC PFN2 NUP205 ESYT2 LRCH1 STING1 HDDC2 DERA NDUFB11 TPI1 CCNB2 PPA1 CDK8 AAAS CHD4 UNG TBC1D2 RFC3 N4BP3 BRWD1 LRRC42 ERBIN CDC42BPG TAB1 ESR1 SND1 AGL CCNH NPNT UNC45A DOCK8 XPC PRP4K HMOX2 CDK11B TST KIF5B EIF2S3 CXXC5 JAK3 OGT PLK2 MELK RPL3 CSTF3 RELA RET TXNIP PTGES3 FARSA UTP14A SBK1 ESYT1 MRRF PHKB GRK2 RAPGEF6 PAIP2 HINT2 BTF3 WDR89 MLF2 RCC2 PUS3 AFF1 MOB1A PIAS3 PUS1 QRICH1 MAP2K4 AP3M1 YWHAE HSDL1 CDC42BPB ERBB3 MMAA CSK RABEPK ANAPC5 PPM1D PHKG2 ANAPC4 GSTM2 SLC27A2 NOL6 HNRNPAB GEMIN5 UQCRH OGA EIF2AK4 VPS45 MINK1 RBL1 ABCF2 PCLAF MCM6 ARHGAP30 POLR3B FLII NKTR LDHA LATS1 NAP1L1 RPL34 XPO5 PES1 TBL2 DHX32 KHNYN MTR ELMOD2 KIF2C XRCC5 ELP3 CLN5 MED16 HPS3 PPP6R1 UBR1 TRPC4AP CD99 PUS7L TUBA4A CAPN1 SCO2 FBXO38 SARAF EEF1B2 PTPN3 LRP8 NAA10 SEPSECS ARHGAP45 PIK3CB ARMC6 CAMK2G FBXW11 ATP6V1B1 FLNB WDR7 KRIT1 TRMT2A IRAK1 LLGL2 NCAPH CNNM3 AACS GMDS TCAF2 MAST3 RPL22 CAPN7 NUP62 PWP2 ZMIZ2 CDCA7L AMPD3 MAP3K2 KBTBD2 OBI1 LRR1 CTSC MAT2A TRPM4 RECQL MCM9 IDE GNA13 ITFG2 CDK9 AP2S1 ITM2A YBX1 CLEC11A MYB RALGAPA1 ZMYM2 MED10 GRAMD1A INTS5 WDR6 AP5Z1 RPL18A NRDC GSN MARCHF6 PNISR PCBP2 SYTL1 GTF3C1 RIOX2 FER NEDD8 TOP2B SLC25A6 STK10 MET PIK3R1 RPL12 NACA UNC119B BLVRB ARID2 NUP214 RPS4Y1 PDPK1 FANCI MCL1 VPS72 MAP3K12 BMPR1A CEACAM5 TANK MLH1 TRAF2 LATS2 TKT PLAA RPS11 RAD54B MYBBP1A TANC1 ADK AFG3L2 RPS23 NAE1 IPO4 RPL17 CHD6 PTPN6 KIF20B SAMD9L UBE2O SENP6 TP53BP1 MAP3K9 YWHAB NUP160 CDK19 UBAP2 DNAJC13 EML3 SIX6 RPL27 BOP1 GLMN RPL14 MICAL1 RPS6KB1 GTF3C2 IKZF2 POLR2L KRR1 GAPVD1 UTP18 GNPAT PFAS DDX39A ATG2B TGFBR1 TNIK INTS4 CCNA2 MYO18A EIF4E TAF2 POLA2 HEATR5A RPS25 AHSG RPL5 DHX57 TYW1 PMPCB DHX34 USP24 FAHD1 MYH14 MAP3K6 PTPRG WDSUB1 NUP107 SHKBP1 TYK2 TRMT61A TRIM27 SHOC2 RNF181 EEF1A2 DIP2B PCGF3 EHD1 PRELID3B MIPEP CHCHD4 CREBBP PRKCD CNOT8 TREX2 RSL1D1 CPNE1 CD9 CMTR2 EIF3B ZNG1A POLD1 AASDHPPT TRRAP PRPSAP2 MAP3K4 ESCO2 NPEPPS EEF2 SMARCAD1 SEH1L WDR33 PLK1 NUP188 GTF2H2 CORO2A RHOBTB3 NLE1 IKBKB ELP1 SLBP RMDN1 POLR1B SKIC2 MYO19 RSU1 DGKE PRKACB FGFR1 EIF2B5 TTC14 CDK18 RIPK1 MLKL PLEC CSNK1D POLR3D NF1 LRRC47 RRP1 APBB1IP SETDB1 CYP51A1 UBA5 AGTPBP1 PRKCH LCK CORO1B IKBKG PTPRCAP OGFOD1 RPS28 EIF3L RICTOR EPHB2 MTO1 HCFC1 CMTR1 LRCH3 RCCD1 IDH3B YME1L1 SMARCC1 ULK3 LYAR SACK1D SBF1 NLN WDR45B SNX8 SMARCAL1 JAK2 CSNK1E VPS8 RBCK1 CKS2 DNTT PIP5K1A MAP3K3 SIDT1 CCNT1 DRG1 ORC5 SPG11 BRAF ISG15 DENND1B NLK VPS16 URB2 DHFR SPEN IGBP1 YEATS4 NCAPG2 PTK7 URGCP PRKD2 TMEM70 UAP1 DHX35 ANAPC1 HMGCR BRF1 SCRIB POLD2 DMXL1 MTMR1 MRPL3 CACYBP SKIC3 PTBP3 TMEM102 RPS15 TUT1 INPP5K OTULINL WDR11 MTHFD1 GIMAP4 MYO5B JARID2 CDKL5 FHIP1B KIF4A ITM2B MAP4 NFIC COPB2 HEATR1 CDC37 TOR3A PGM1 PELP1 KLF3 PELO TRIOBP FBXO9 SOAT1 UMPS NCAPD2 GRHPR FNBP4 MAP4K4 ACO1 HNRNPDL EML2 HNRNPLL GPI CIT DPYSL2 WDR62 SLC25A19 FADS1 FAM111B PDE3B NCDN RB1 SETX ERCC6L CAPN5 ASNS IFT140 DGKH CPT1A BMPR1B MCM4 ACVR1B BMP7 GIMAP8 GSTK1 TUT7 TRAPPC8 FGFR3 ZFYVE26 IMPA2 EIF2A LRP10 YWHAG PRKX PDE7A EXOSC9 APLP2 GBP4 TBCE POGK FAM120C DPYD MYCBP2 DOLK PAFAH1B1 MOV10 DDX3X NAGLU DDX5 PLSCR1 PURA RPS18 MORC2 DHRS1 ITK PDCD2 CEP72 FKBPL AKT2 PRMT9 VPS18 RPL30 MYH9 APP LTN1 UCKL1 SATB1 KDM2A VIM KIF13A ABRAXAS2 PPP4R1 TDG ETF1 THOP1 CDK12 KLHL36 BLTP3B SAMD9 ZFC3H1 UTP6 DOCK7 GAN FXYD3 SLTM CAP1 PDCD11 ITGA3 ZFAND5 HELLS MAP2K3 TRMT61B WWP2 SSBP3 PRIM1 RACK1 GRK3 PARVG POP4 TMX1 HERC5 WDFY1 BSPRY EIF2S1 POLE BAG2 LXN TAF6L ISOC2 FLAD1 FARSB ERBB4 BCAS3 CD82 RBX1 SLFN5 SLC16A3 IREB2 CMPK2 INTS8 PCID2 CHAF1A TEP1 CAMK4 OAS3 LNPK NUP88 PABPC1 RRP9 MASTL P4HTM FANCD2 HNRNPH2 YWHAQ MYOF DHX40 SMARCD2 ERCC2 OGFR CADPS2 WDR75 YWHAH SENP7 LRWD1 EIF3F EIF3D
